Paper: PMC2826145
Source: Rummagene, which extracts columns of genes from supplementary tables. Genes are given as human symbols even where the study used another organism, and not in the table's order.

Column: v1.xml-Table_1-Gene
Genes (5): BCOR, HCCS, NDP, NHS, PQBP1
